Gene lists read by software from the paper's tables and supplementary files (Rummagene). Names were converted to human gene symbols, whatever the organism studied; row order is not kept.

Genes (17): RPS27, RPS17, RPS26, RPS16, RPS15, RPS13, RPS25, RPS5, RPS19, RPS18, RPS28, PSMD1, RPS21, RPS23, RPS20, RPS24, RPS29
Column: fphar-13-865586.nxml--No
Caption: phenols and saponins. Each sample was analyzed three times to determine the mean contents (**Table 5**)  The amounts of 10 reference compounds in ESL from different sourcesAS1S2S3S4S5S6S7S8S9S10S11S12S13S14S15S16S17S18S19S20S21S22S23S24S25S26S27S28S29

Paper: PMC9152295
